Paper: PMC9296841
Source: Rummagene, which extracts columns of genes from supplementary tables. Genes are given as human symbols even where the study used another organism, and not in the table's order.

Column: Table_2.xlsx-networkanalyst_enrichment-Unnamed_0
Caption: closely involved in metabolism-related pathways such as fatty acid metabolism and fatty acid degradation (**Supplementary Table 2**)  The enriched pathways of interacted genes  Click here for additional data file
Genes (5): ABCC11, HGD, REEP6, SPDEF, CRAT

Column: Table_1.csv--x
Caption: GSE cohorts, respectively. The intersection number of genes between them was 42 (Figure 2A; **Supplementary Table 1**)  The 42 co-significant genes between RNASeq and GSE cohorts were collected  Click here for additional data file
Genes (42): ITPKC, PIGQ, ABCA12, PLCG2, PLA2G15, PNPLA2, FASN, GYS1, LYPLA2, PFKL, G6PD, IDO1, SLC16A2, LDHB, GALE, GPX1, STARD7, KCNT2, ALDH2, GPI, POMT2, ALG1, ST6GALNAC5, BCKDHA, TAP1, SPTLC2, GLRX, CA9, KCTD11, SLC26A6, TH, SLC25A1, SLC27A4, GSTZ1, ABCB8, MVK, PRPS2, SLC39A3, PLCL2, SLC39A9, COXFA4L2, SLC35H1
